Gene lists read by software from the paper's tables and supplementary files (Rummagene). Names were converted to human gene symbols, whatever the organism studied; row order is not kept.

Genes (11): PHLDA1 ANKRD16 HEXIM2 R3HDM2 PSMB6 SLC30A4 DNAJC12 CFHR1 IQCB1 ZNF550 KCNMB3
Column: 41590_2026_2674_MOESM1_ESM.pdf-3-Auto-; 41590_2026_2674_MOESM8_ESM.pdf-0-Auto-

Genes (981): SUSD6 NT5DC2 LARP1B SLC35A3 ZDHHC23 TSSK1B ARHGAP24 DCLK1 TTC16 CCDC93 LRSAM1 DNAJB11 RAD17 ALG10 PPT2 PLD3 PGLYRP1 MOK HSD3B1 SLC16A10 DDX39A ATXN7L3 SULT1E1 ZNF35 AGER SPRY2 CDK5RAP1 PES1 PRKCZ CENPQ TEX13A G3BP1 TPGS2 SFR1 APOM CAMKV TMEM174 MAPKAPK5 CNGA3 FBXO21 GKAP1 MLST8 PRM2 EFCAB7 GPR143 MAPK13 KCNG1 WDR83 GGT6 NCAPH2 KLHDC1 MAST2 UBXN6 LRRC71 EPSTI1 XBP1 PSMB7 CNP DDX25 CCND2 ZDHHC19 EIF2B3 COL9A1 NR2C2 TBC1D3G CCT8 ST8SIA3 NFYC SKAP1 GRHL2 UBE2S OR4B1 SCAMP4 HMGCS2 AKTIP SPACA1 TGM4 KRR1 SPHK1 WIPI2 FKBP8 TMEM52B RASD1 SEPTIN10 STX1B RTL6 GABRE UGT1A9 P2RX7 FCER1A CCNI NAA20 SCP2 PSMB6 FAM171B COPS5 ASH2L GPRASP3 C19orf25 TMEM59 IRF4 PDPK1 RTN2 NT5E ZNF274 PLPP2 SLC41A1 SP140 RALGPS2 CRYM PANK4 RFX3 CCDC78 ZBTB3 C8orf33 TF ZNF550 DDHD2 KIAA0930 PSTPIP2 PKD1L2 BSND TMEM98 SLC23A1 GPR39 CACNB1 EMC10 ZNF177 VEGFB ANKRD13A DTD1 TRIM45 TMEM25 UBE2O PLRG1 SGSH TDRD3 SOX5 STMN4 PPA2 SMAP1 P4HTM ARFGAP3 UBP1 GBGT1 CTAGE1 GALE HMCES NR3C1 ACAD9 TSTD2 NMNAT2 CBY2 MAP3K3 PASD1 SLURP1 SLC25A43 ZSCAN20 CCDC146 SDHA KIR2DL3 SPCS3 SLCO4A1 SLC35G2 KCTD14 C14orf93 HABP4 ACSBG2 REEP2 TTLL1 ZNF510 CXCL5 EPHA4 SERPINB5 CES3 ZFYVE1 CMTM6 PSTPIP1 DNAI2 FBXL12 DUOXA1 GCLC ITGB1BP2 PSD3 COG3 MCC DZIP1 SYBU THEM5 FASLG FUT8 PSMC1 SPATA17 LY6G5C PLA2G15 DCAF8 PVRIG GPR161 CCKBR SLC30A5 RBM14 INTS3 ELMOD2 GJB6 FBXO38 SSTR1 LILRA2 AGPAT4 VAT1L ZNF396 CBARP PPP6R2 RPSA2 TMEM31 LHX6 ZNF606 RECQL CEP85 RIT2 RIOK3 FEN1 GPS1 TRIM21 ATP1B2 SLC1A3 SLC33A1 NSUN5 DEFA3 PLEKHS1 PPM1D RAB34 COMMD7 FGFR2 CUX1 RO60 RHBDL2 ADD1 SIAH2 SHC3 PRMT8 FSCN1 KCNJ3 ZNF785 ARHGEF10 TERF1 CEACAM19 ISL1 CHORDC1 GNPNAT1 SIK2 WBP2 MRPS7 NXN PFKFB3 PPARD SRCIN1 ABCA6 KLRF1 CNGA4 RTF2 TRIM62 HDAC10 GORAB BMP2K MLC1 POLL ZDHHC1 PPM1L CERS4 STRADA AVPR1A TRAF2 KCTD4 PDE9A SIAH1 PDE8A TRMT1 PMS2 STOML1 CFHR1 BLK WAPL C11orf87 IL31RA SPRTN ACCS ACTL8 MAGED1 VSTM2L BRCC3 IFI16 ACSBG1 HDAC3 ASNSD1 IL10RA CHEK2 EEF2KMT SAMD4A FSD1 TBL1X PCNX4 WNT3 GMFB KLRC1 RASGEF1C RFX5 BCL2 XRCC4 VPS26A ZNF449 IMP3 CRMP1 KCTD13 CTTN THOC5 NOG DNAAF11 ARFGAP1 GAGE1 SLC35F3 SLC10A4 RBM38 PRLR TRIM63 NLK RAB33A TEAD3 RBBP5 RBPJ ALKBH1 GUCD1 GPM6A FCHO1 ZBTB18 SLC16A4 TRMT1L SCFD1 TYW2 MARCHF8 CPED1 DLGAP1 NDUFS8 IQSEC1 XIAP ERCC6L NAALADL2 NQO1 MPST VSIG4 SELL CLMP SCARA5 PLIN2 CALCOCO1 CDK5 UGT3A2 PTPRE TUBGCP4 PPP2R3C LRRC4C ZNF397 STRAP TRIM55 SNX8 ANKRD16 AKT3 TMEM134 KIFBP TNFSF13 AMIGO2 SLC6A18 PRRT2 IYD PLAC1 TMEFF2 LMCD1 RSPH9 C6orf141 ERGIC3 BUB3 ZNF543 SREBF1 ZNF571 PROC RIPK2 SYT3 GALM FDXR EIF4E2 KCNJ12 P3H4 RPAP2 MYRIP PRKAR2B HPS4 CRBN ZNF200 SSMEM1 C1QTNF6 SRP68 TESK2 MXI1 CDK6 EID3 XAF1 RNF14 ACY1 MIMS1 LORICRIN IRX2 RNASE10 FNDC9 SLC32A1 XPA PNPLA1 TIMCC EIF2D DIXDC1 PRMT6 RUNDC3B MAF1 SIRT6 ALDH1A2 RAB37 ERO1A TNFSF4 ANXA11 PACSIN1 RAB3IL1 TNFRSF14 PIM2 NDUFA13 HIP1R CALHM1 TMEM171 FCHSD2 MSS51 PLSCR4 ATG13 PPP1R17 TBXAS1 GPR63 ADIPOR1 CARD8 ZBTB35 GATA1 ARIH2 TTC5 PADI4 SNX19 TPRA1 SPTLC3 MAL FAM107A KIFC1 EMCN TEX47 RAD51 TLE4 SH3GL2 UCK1 PITPNC1 PRKACG SMIM24 ZSCAN4 RPS6KB2 MAPK9 ZSCAN31 LYSMD4 C7orf25 GMEB1 SPDYA MAGEB10 ZNF565 HORMAD1 DYRK4 TMEM123 ELMO2 NDEL1 ARHGAP28 COX10 AMOT CD55 TASL BRMS1 ZNF74 PSMC4 TMEM26 NCOA4 LAX1 SGK2 OGA RASSF1 HACL2 DNAJC27 MSTO1 SNX25 RHEX PRKAR1B KHDRBS3 PEBP4 ZAP70 SHC4 APEX2 USP14 OGFOD3 ASGR1 AMELX TSSK2 CHAF1B MAP3K7 HEXIM2 STAT5A MRPS27 TLE2 RGS17 HNRNPAB SLC45A2 MARVELD2 RELL2 TMEM71 SOX6 GMNN FNDC5 DYNAP ZNF79 MALT1 GRHL3 ZCCHC8 MCM7 LY9 HDAC6 TRAK1 PACS2 CREB3L1 TRIM34 CBFA2T3 NUP37 LSMEM1 TNFRSF10B KAT8 RNF8 IKZF1 SNPH AMPH GPM6B GFAP CIMAP1A SPMIP6 AIMP1 BABAM2 CCNB2 HNRNPLL SCML4 TIGD4 SLC30A4 SYT9 FKBP10 KYAT3 SCAI PPM1F ATG4A PTGS2 PCYT1B C8orf34 ZNF155 KDM4B NRBF2 RGN MPZL1 SLC25A22 PWP1 LCN12 PTPRA ANKRD50 HLCS ZNF134 MZT2A SNX7 ITM2C DMAC1 SEPTIN6 IRF3 ADRB2 TMEM61 NFKBIB TP53 IDS SUV39H2 KCNK16 ZNF563 JAKMIP2 DHDH STK11 NFIC ZC3HC1 USE1 ZBTB22 ARMC5 OLIG3 ACAT2 RRP9 ZMYND10 NPRL2 BCL2L11 MPND SDC1 MAG ZNF446 YIF1B PDCL ZIM2 ENDOD1 INTS12 GABRG2 DTWD1 RASSF4 GFI1B MPHOSPH8 PRPH FAM149B1 SYT11 CCIN RFX4 CDR2 ILKAP NDST1 SNX9 ARNT FBXO27 FCGR1A ZSCAN25 ABCF2 ZCCHC3 NFAM1 ZCWPW1 TRAF3IP2 PRRG4 CCT8L2 FAM234B TMEM239 WDTC1 GOT2 LRRC23 HNF4A NAA16 AP5S1 LMX1B CCDC68 RETREG3 MIER3 HLA-DQA1 SNUPN TMEM45B RPUSD2 SLC2A9 CD2BP2 TPD52L2 ETNK2 PCCA PLEKHA8 TRARG1 RAPSN WBP1 SPATA46 CFAP100 DNAJB14 PRDM1 LRRC1 PRKAR1A SESN2 PELO TEX264 PPP2R5D MTMR14 NMNAT1 PSEN1 ZNF165 RGS19 ADH1B MAX NARF SPOCK3 CPNE6 DNMT3A ADAM32 KLHL36 ACP3 ZNF19 GNA14 CBLC MRAP2 POC1B PRMT2 KLRC2 KLC3 KCNMB3 NFIB KLHDC10 ZKSCAN8 RHOBTB1 CEP55 R3HDM2 ALKBH4 TGM1 TTC12 ROM1 CHPF2 JAM3 HSDL2 SIRPA FXYD5 MKNK2 GPR78 SHOX2 POLH ZMYND11 TTC4 TWIST1 POFUT3 SLC12A8 NUAK2 SPSB1 BEST1 NR1H3 WBP2NL KCTD17 CSGALNACT1 FZD10 P2RY4 ARG1 LRRC42 PRM1 KLHL20 ANKRD1 TMEM108 SLC7A9 CEP43 ASCC1 MMACHC UCP2 SF3B3 RNF34 BBS4 ADSS1 MRPL16 GABRA4 RAB15 VASN SUSD4 TRIM29 APOBEC4 P3H2 ERLIN2 ADAD2 DES KLHL29 SPAG16 MRPL48 PACSIN2 NCBP2AS2 BCL10 COL25A1 HEXD GMCL2 AGO1 ZSCAN18 RPA1 TRDMT1 SEPTIN1 KHDRBS2 IQCB1 PSEN2 CFAP43 DAO TRIM16 SLC6A15 ANKRD39 POTEB3 PLOD2 OR4D5 CCNL1 MSX1 SLC12A1 TAF6L SUN5 ZNF394 AAAS PYROXD2 SYPL2 ZPBP2 USP15 PKD2L1 ST3GAL3 KLK1 RPH3A TBL3 OGFOD2 TADA2A GAS7 LSM6 DKK4 DYRK2 ACTRT2 SNX32 ZNF461 CARD9 LYPD3 SH2D3C TRPT1 SPAG8 RPUSD1 FBXO30 LDB1 HMHB1 KAT2B RUNDC1 BCAS3 FAM3A DNAJC5B PRKCI LRRC25 PAQR9 OXSM DLAT CTNNAL1 RASGEF1A UPK3A TCEAL8 SZT2 RPRM EPAS1 POR CD320 MSL3 ITLN1 METTL14 TRAF3 ENDOV GABRQ SPRR3 RNF38 MLF1 IP6K1 CRYZL1 DENND6A TIMM29 MAP2K4 CA5B C19orf18 LDB2 AGAP1 MAJIN ZBED8L CFAP410 TTC23L WDR24 SMAP2 CACYBP CREB3L4 FLVCR1 ATG16L1 ELMOD1 ADIG PPIL2 ZSCAN21 EML1 RASSF3 ACTL6B TMEM175 PRC1 THYN1 SLC36A3 SPATA16 GSTCD TMEM176A L3MBTL4 NCAPG ARRB1 CD33 RAB38 RBM48 RCC1 BCAT1 ZSCAN5A PCGF3 GLA LNX1 POLK LDHAL6A SH2D4A ZNF133 PLK2 SLC38A7 SPCS2 TTLL2 DBR1 PRR19 PPT1 STYK1 AIF1L TDP1 RAB3IP CCNY GAN CXCL16 TUBB6 PACS1 BACE1 HIF1A SLFNL1 APEH NMI PRH1 MPI TBC1D22A PPP1CC CACNB3 SNX17 ZNF416 PLPPR1 KIR2DL1 DRC3 MAP2K3 REEP1 TMEM42 POU6F1 BMAL1 F12 TRIM14 PLA2G4D KEAP1 ACBD5 ATP1A2 MACROD1 DNAJC12 RND2 THOP1 AQP7 AK4 CD200R1 EIF3J SLC11A2 SYT10 TNFRSF21 P2RX2 SLC39A6 ATCAY ENTR1 ID4 MARCHF5 PKNOX1 BAG2 PTPN7 APOOL KLHL14 SERTAD2 TM6SF1 ARHGAP15 GPR61 GSR TAAR8 MPG WDR89 FADS1 CATIP IGFBP1 GABRA3 FZD4 ATP5PB TAFA5 LAMP5 FAM241A USP45 HERPUD1 UEVLD KASH5 MYO5C NACC2 PHLDA1 MRPL3
Column: 41590_2026_2674_MOESM4_ESM.xlsx-MGBB_LLF_Viral_Autoantigen_Asso-Autoantigen_Gene_Symbol

Genes (102): ELMO2 NR2C2 DCAF8 R3HDM2 LY9 PRKAR1B KCNMB3 SYT10 NRBF2 CXCL5 TRIM21 CFHR1 PGLYRP1 C19orf25 PLEKHA8 ADRB2 TEX13A SPAG16 CBY2 SPCS3 ANKRD16 TPD52L2 MAJIN PRKAR1A TCEAL8 RBM38 KAT2B TRIM29 TTC5 TWIST1 TADA2A NPRL2 SNX19 ZNF785 RGN SRP68 SLFNL1 NDEL1 LDB2 ZNF543 DNAJC12 NDUFA13 RGS19 RFX4 MSS51 CD320 SLC35F3 XBP1 HEXIM2 LDB1 MARVELD2 ADSS1 GAN GMCL2 SHC3 SLC36A3 P3H4 FNDC9 NCBP2AS2 NFIB SLC30A4 FUT8 IQCB1 ARFGAP3 BMP2K GABRE BEST1 MAL SLC30A5 GFAP RBPJ WDR24 ILKAP NACC2 NLK ZBED8L PPP2R5D ZNF550 LRSAM1 MAP2K3 EID3 OR4B1 RND2 XRCC4 PELO TEAD3 AGPAT4 VEGFB LAMP5 SLC16A4 LHX6 CALCOCO1 PLAC1 ZSCAN18 COL9A1 SNX8 PCYT1B SLC45A2 SCML4 PHLDA1 TMEM98 PSMB6
Column: 41590_2026_2674_MOESM5_ESM.xlsx-Replication-Unnamed_1; 41590_2026_2674_MOESM6_ESM.xlsx-Prediction_all_Autoantigens-Autoantigen_Gene_Symbol

Genes (10): SLC30A4 KCNMB3 CFHR1 PSMB6 PHLDA1 DNAJC12 ZNF550 R3HDM2 HEXIM2 IQCB1
Column: 41590_2026_2674_MOESM7_ESM.xlsx-Predictive_Peptides-Autoantigen_Gene_Symbol

Genes (105): ZSCAN18 DCAF8 RGS19 GFAP MAP3K3 NDUFA13 CD320 SLFNL1 NR2C2 NFIB LAMP5 ILKAP MAL NPRL2 R3HDM2 OR4B1 MSS51 FUT8 SLC16A4 SRP68 CBY2 SLC30A5 LRSAM1 SLC45A2 TPD52L2 PSMB6 SPCS3 SLC30A4 TRIM29 ADRB2 NCBP2AS2 TRIM21 GMCL2 COL9A1 ANKRD16 PHLDA1 ADSS1 TMEM98 NLK SNX8 ZNF785 PLEKHA8 DNAJC12 SPAG16 PRKAR1A TEX13A PGLYRP1 LDB2 P3H4 AGPAT4 NDEL1 NACC2 RND2 SYT10 ZNF177 LHX6 CXCL5 GABRE PPP2R5D PRKAR1B MAJIN RBM38 KCNMB3 C19orf25 IQCB1 CALCOCO1 LY9 GPRASP3 ARFGAP3 VEGFB XRCC4 SHC3 TADA2A FNDC9 PELO PCYT1B XBP1 WDR24 TCEAL8 ZNF543 ZNF550 TTC5 RBPJ GAN LDB1 EID3 RGN TWIST1 MAP2K3 ELMO2 RFX4 CFHR1 PLAC1 MARVELD2 SNX19 SCML4 KAT2B ZBED8L SLC35F3 BEST1 HEXIM2 BMP2K SLC36A3 TEAD3 NRBF2
Column: 41590_2026_2674_MOESM10_ESM.xlsx-Autoantigen_Disease_Assoc-Autoantigen_Gene_Symbol

Paper: PMC13792951
